Paper: PMC6240145 (part 12 of 16)
Gene lists read by software from the paper's tables and supplementary files (Rummagene). Names were converted to human gene symbols, whatever the organism studied; row order is not kept.

Column: EC-18-0329-s002.xlsx-OB_miRNA_targets-Unnamed_32
Caption: Supporting Data 1
Genes (1770): CLTC, RNF2, WBP2, GFPT1, ZP3, PRMT2IP, NFKBIZ, SLC52A2, ZNF84, PTPRK, EML4, H2AC19, EVC, CNOT6, ZNF611, PSMA7, NFATC3, SECISBP2L, SERF2, SNRPN, DUS1L, BZW1, TNPO2, PREPL, PAK4, ASB1, ADAM19, ATP5MJ, PRKAB2, MBOAT1, RC3H2, FURIN, PPP1R11, SLF2, SLC6A20, ZNF662, CAMTA2, CSDE1, MTF2, ARID1A, CRAMP1, ACD, EXOSC8, MSN, NDUFV2, IGHMBP2, SPRED1, GSDMD, LRRC42, KDM3B, PRRC2C, STK24, AFAP1, BABAM1, KPNA4, CEP170B, EIF4A1, CREB3L2, RETREG2, GPBP1L1, CYB5B, SPATA2, CDC42EP2, ABCC3, LAMC1, TBL1XR1, STK10, TUBA1B, GLIS2, NEK9, SOX18, GNG12, SH2B1, NSD1, SLC7A2, CRYBG3, FDXR, MRPS22, AEN, OTUD5, IPO9, NIN, MRPS5, FKBP15, ELF4, MED24, HMGB2, VPS25, ACAA2, CSNK1D, HDGF, NFATC2IP, YES1, PPM1G, CRTC2, DOT1L, SRSF6, SLC4A1, E2F2, RCE1, YRDC, UBE2D3, FADD, CORO2B, GOLGB1, PPP6R1, ZMYND8, GALNT4, NR2F2, HS2ST1, CLUH, FAM120AOS, FKBP1B, DOCK8, CDC42BPA, ITPRID2, VAMP2, GJD2, RSBN1L, PKN1, TLNRD1, KLF11, GCC2, RIOK2, STAT4, IGFBP4, C14orf119, CDCA7, AKAP9, SH3BP2, LUZP1, MT1E, S1PR1, ILF2, LSM14A, H2AC25, CPA4, GMPS, PSMD11, CSRNP1, NFKBIA, TM9SF3, GTF2E1, UBE2R2, EGR1, AMOTL2, TBKBP1, HSP90AA1, IBA57, ASCC3, GIMAP6, NCBP2, TRAM1, UHMK1, RGMB, JRK, LBR, GAN, PEDS1, LIMD1, SOD2, RNF215, ABCA3, PKD2, CNOT2, NCOA2, SRGAP1, KDM5C, CHD8, MYO1E, TTYH3, ARF6, CPT1A, TFPI, SEMA3F, TSC2, PAF1, BCL9, LIMD2, RABGGTB, HYAL2, ATP13A2, MAP1A, NOP56, LASP1, SH3TC2, DPF2, GFRA1, TMEM177, IRS1, AKAP13, RAB5B, BCL2L11, PRSS8, SLC35F6, PHC3, SBF1, SHE, SLC38A7, NIPSNAP1, FBXL8, TAGLN2, SLC25A23, NPC2, LITAF, MDM4, ELK4, HRH2, IFNAR1, KCTD2, SBNO2, HACD3, LTBP4, VTA1, CCDC88C, ATF7IP, GLUL, CCDC32, MBNL1, ZNF711, SPTLC2, FEZ1, MRTFA, AP2M1, PRCC, PLBD2, IQCB1, SMC5, CTNS, MCM4, MPZL1, FZD5, VAPB, ATRX, TGFBI, DYRK2, ACVR1B, NME4, MLXIP, MAP3K9, PRRG1, RC3H1, H2AC13, CCNB1, BHLHE22, MAFG, TNIP2, PROSER1, ELP1, PSAP, BCL7A, GPD2, ZSCAN2, YOD1, SH3GL1, TUBA1C, SKP1, DDX49, TAOK1, AP3M1, PA2G4, PDPK1, TSKU, DUSP8, CHTF18, LARGE1, ZNF592, LRRC32, FZD4, CD74, H2AX, PSME3, TGIF2, MIX23, MAP7, GNL3L, EPOR, TMEM94, HMGCS1, HNRNPA2B1, ZNF281, CHD1L, CCDC180, KCTD15, CORO1C, AAMP, MAZ, TNK2, SAP130, OAF, CHEK1, CZIB, YWHAG, TXLNA, PCDH10, PAICS, MARCHF3, TP53INP1, CTSD, UGT2B11, SRRT, CRTAP, B3GNT5, ATAD3A, E2F4, ALDH5A1, SPAG9, ELAVL1, KDM5B, ZDHHC18, VGLL3, GET1, EFHD1, PRPF8, TBC1D22A, TYK2, RFX7, ENTPD6, TBPL1, XRN2, KHNYN, DBI, GTF2B, XPO5, DCLRE1B, PTCD3, RPL7L1, CCT3, RIMOC1, GSE1, H2BC5, YEATS2, CIRBP, NUP58, PLAAT3, TMBIM6, GOSR2, AGRN, PPRC1, ALG2, VASP, SLC35A4, CDC25C, ODC1, JADE3, WDTC1, ATP6V1C1, ZIC2, NCKAP1, COG8, EPN1, AKAP7, ACAA1, PUM3, HDAC7, BSDC1, HS6ST2, JAK2, NOTCH2, SLC4A8, SLAMF7, FLNA, CCNG1, PI4K2A, ST7L, PRMT6, XPO6, ATXN7L3B, DHFR, NUP93, KIF5B, PPP1R16A, BLOC1S6, KLHDC3, BBS2, DNASE2, PDE10A, DNAAF5, DLC1, GORASP2, LYRM1, ATP9A, SLC6A6, SERINC2, RBM27, KMT2B, TTLL5, UBE2J1, CCNA2, DEPDC1, PTDSS1, RNF11, STK35, TAGLN, RBMS2, HS6ST1, GCLC, SPIRE1, TDRP, KAT6A, RASA1, APC, VHL, ANPEP, FGF2, TSPO, IL1A, ATP5F1A, ZC3H18, ASNS, KIF1A, CTCF, ERICH1, PPP4R2, PHLDB2, RPAP1, GSS, PRR14L, PACS2, LNPK, AP2B1, TICRR, SYAP1, DDX6, OTUD4, PEAR1, TMEM59, STAT2, DSC2, ORAI2, MATR3, SOX7, RRP1B, KIAA0040, KMT2D, BMP4, ITGB5, ARHGAP21, POLR3D, KLF10, MEN1, PIGN, NARF, YWHAH, RNPEP, CBX3, LSM12, PNPO, HERPUD2, CWC27, PDLIM1, ZNF710, PLEKHM1, PERP, LIMK1, ATXN7L3, TANC2, USP10, FADS3, SAMD4B, SIPA1L3, ARHGAP23, PI4KA, TRIOBP, TENT5C, POM121, PIM2, FKBP8, PCGF6, FAF1, PIGG, LMF2, PCYT1A, TGOLN2, ZNF337, NOTUM, RBBP7, ATXN2L, RNF213, BOK, RAB11FIP3, UBXN2B, CHD1, HNRNPM, PSD4, MT1M, FOXQ1, RSRP1, TRIM25, NIPA2, ZNF703, BNIP1, TEX30, RASIP1, ZNF292, FBXL4, GIT1, GAPVD1, PEX14, DNAJA3, DDOST, UNC5B, KLF12, SV2A, FN1, MARCKSL1, LRRK1, NF2, H1-6, TM2D2, METAP2, MID1, RUFY2, COLGALT1, PARD6B, ACSS1, DUSP1, HNF4A, EMC1, TOR1AIP2, DCTN5, USP36, CTDSP2, NUDCD1, HIP1R, OXSR1, KMT2A, EP300, COP1, ZNF621, WDFY1, SPDEF, TSC1, PLAG1, TTF1, RAB4B, ICE1, PRSS23, NFAT5, DCAF13, AP1G1, PLCG1, PPP2R3A, MTRFR, SDCBP, POGZ, RNF144A, TP53, GRAMD1A, WDFY3, CALU, NID1, SCML1, PER2, ADPGK, AGAP3, PARP9, NEK4, ESRRA, GLYR1, DCTD, CCPG1, CDK16, PTGFRN, TIMP2, CNOT4, SHROOM2, DHX30, HELZ, CD63, EXOSC1, RMND5B, TST, RBM12, EXOC6, TGM2, NCOR1, ZNF320, ESR1, KAT7, SMARCAL1, NYNRIN, TRIM62, MARK4, SLC38A10, TINAGL1, DUSP18, RPL3, FGFR1OP2, DCAF7, PLAGL2, CTTN, TAF15, ZSWIM1, TIGAR, PPIG, CNOT1, U2SURP, GID4, ISOC2, SMG1, TRAF4, CTXN1, SIGIRR, LLGL1, MRPL16, MDC1, GPRIN1, SCAMP5, SH3PXD2A, SSRP1, H2BC21, DBNL, ATM, MINK1, LMNB2, DDX51, MIB1, MOB2, GMFB, SLC39A3, HAX1, PRKDC, CAV1, SFXN2, TMEM196, RANBP3, TRIB3, SLC25A36, EEF1A2, MBOAT7, GSK3B, MYCBP, CEP250, POLR3A, MYH9, ZNF652, CSK, NPDC1, HECTD3, LRRC8C, ARHGEF15, STX3, SPRYD3, AGPAT3, CORO1A, LEPR, LONRF1, NRIP1, JADE2, HSF2, HDDC3, TBC1D22B, LRRC58, MTFR1L, ARHGAP29, HMOX1, SLC25A22, PRDX6, NUP43, ZMYM3, HCFC1R1, BDKRB2, TRIM65, BTG2, MAST2, C8orf33, AGFG1, SYTL2, RAB11FIP1, SUMO3, AURKB, ATP2A2, STK4, RCC2, SLC12A8, RPP40, MED16, ANKS6, UBQLN2, OLR1, HEG1, NEDD4L, MED8, ACTL6A, KDM2A, UBE2K, APBB2, CYP20A1, SEC61G, MTA2, TACC1, KMT2E, CHORDC1, RANBP10, HIC2, ZFR, WAPL, CSNK2A2, MAML1, RRP12, ABCB10, NDUFAF4, IER5, CAPN1, VKORC1, DIRAS1, PTK2, CBS, TYW3, NXF1, ADIPOR2, ASAP2, TMEM237, DTL, CHFR, OARD1, PGK1, APPBP2, KDM4A, PLEKHO2, ATP5F1D, ZFAND5, USP21, NUFIP2, USP40, CPT2, RPL28, ITGB1, FAU, CDC42EP1, VPS26B, CTSS, NOTCH1, NOS3, PYGB, MCM7, ETF1, TEX2, SGMS2, CRTC3, GSR, NDUFA7, DENND4B, SLC7A1, DOCK9, CAPN15, DSP, LRFN1, MCM5, MECOM, CHDH, ARFGEF2, ZFHX3, FAM204A, CTDSP1, ATP13A3, HEXIM1, FLNC, CNDP2, SCD, GPRC5A, MMP14, CUX1, MED22, DPYSL5, PXDN, TTLL11, LCP1, BIRC3, BTBD3, B4GALT1, MTAP, PTX4, AEBP2, PDLIM7, FAM168B, VAT1, TFEB, COPS7A, ARHGAP19, CSNK1G1, CARD10, PEX11B, UBAP2, MTF1, FMNL3, PRR13, CITED2, MTCL2, MMP2, RNF41, FICD, SUPT16H, EMP2, GMPPB, INAVA, EIF4E2, TCF20, CYTH3, COX15, SRRM2, ADAMTS6, CFAP97, CREBL2, DEUP1, AZIN1, ABL2, NCKAP5L, SSH1, CHCHD5, POU4F1, CNOT9, CISH, SETX, SF3A1, DNAJC16, CFL1, MSL3, DLGAP4, SMARCD1, CERK, PHF20, KDM6B, NUP62, SKI, EIF4H, RBM18, DSG2, ADCY3, ATP1B1, EARS2, DDHD1, FBLIM1, MAPK4, HNRNPUL1, THAP12, TOB2, SLC29A2, INTS9, R3HDM4, NUP54, SNTB2, DHCR24, SLC25A10, MAGED1, NQO1, AP5M1, SGPL1, SSH2, CEP43, JAK1, ACTB, CDK13, FNTB, ETS1, MARCHF8, E2F1, CDCP1, ERBB3, SOWAHC, TRAF7, NAE1, INSIG1, DNM2, RAB11FIP5, SERPINH1, ACP3, UBR5, IRF1, TMEM25, YTHDF1, DNAJB12, TMEM11, VRK1, SYNE2, CEP68, METTL22, RAB5C, MVB12B, UBE3A, ZBTB21, FANCD2, INPPL1, FTL, PPIL6, FAH, LRP10, HTT, SLC41A1, NIPSNAP2, C6orf120, FBXO9, PLEKHH3, G6PD, LAMA4, SCAMP2, ZNF142, TLN1, CASP2, TRIO, GRSF1, NSA2, KHSRP, PHLDB1, PRDM1, AMPD2, BLTP1, IGF2BP1, CTDSPL, FOXM1, CAPRIN1, ZNF609, MAPK14, MAPK6, NAT10, THOP1, TRAPPC5, STRN3, MYADM, SSU72, TAF10, TSPAN14, PPP1R15A, ISL2, PHLPP2, FLOT1, REXO4, NKRF, TBCD, RAB8B, KCNJ14, LAMTOR3, GAS2L1, CHIC1, NOTCH3, PSMD1, GIGYF1, NUDCD3, OGFR, MAP1B, UNG, GOLGA7, PLOD2, RXRA, LRRC40, MTURN, BNIP3L, LYL1, PAPPA, EPHA4, NDST1, HSP90B1, BUB1, S100A6, ACVRL1, KDR, CUTA, UBR1, ARHGEF12, UPF1, MAPKBP1, CHST12, RUSC1, TSC22D2, PDE3A, HYAL1, GUCD1, DDA1, ZNF428, WRAP73, FAM120B, KIAA1549, PRIM1, TIE1, ASH1L, DMAC2L, CITED4, SRSF9, HAPSTR1, CDK5RAP2, SPIN4, PROSER3, ARHGAP32, USP22, ADRM1, SLC6A8, EXOSC3, DUSP16, NETO2, DCAF10, AFF4, UBA52, SPHK2, RNF169, ZBTB34, ZNF813, ARHGAP35, WDR26, ZBTB7A, SNAPC3, ADD1, PDZD11, PCNX3, CDKN2A, CC2D1B, SPRTN, TOMM22, MARVELD3, NFIB, NRP1, ABCB9, RPL22, TRAPPC4, PCK2, BCAR1, STXBP1, PHOSPHO2, AARS1, AMFR, SRCAP, PPP5C, SOCS7, TMEM178B, C11orf24, PHF12, ICA1L, NUAK2, QKI, PRUNE1, STX6, POMT2, ELF3, NEK6, CCAR2, ATF7, MKNK2, FCGRT, HBQ1, MYO9A, KMT2C, H2BC15, NKD1, MIS18A, FOXC1, BEX1, RPS19, APBA1, TIMM10B, MAK16, MLEC, EDC3, PURB, ATP13A1, COA3, PDLIM5, MEX3D, CDR2L, MEF2D, SOX4, TMEM209, ERCC1, MRPL40, CBL, PLIN3, SELENON, CDC27, HIPK1, LY6K, MEPCE, ARID1B, IGF2, H3C15, MPI, RHBDD3, OXLD1, ZNF346, ZNF395, CANT1, NRM, ABHD2, FGF11, RIN2, AFF1, NEMP1, GNPAT, KDM6A, SRSF10, COMMD9, CLPX, E2F3, NEO1, NHERF1, MAPKAPK2, FNDC1, PML, PSTPIP2, NUDT3, ZFP91, ANKRD52, XPO4, POLR2D, CDK2AP2, TIMM21, BCL11A, MCAT, IGFBP5, COIL, CTSH, FASN, AUNIP, SUMO2, SPEN, CDKN1B, PTBP3, UTRN, NFATC2, KIF3B, MAP3K11, EIF2S3, ZBTB4, ZBTB44, BACC1, METRNL, HCLS1, DHTKD1, RAC1, WARS1, HPCAL1, EGFR, IRGQ, PINK1, JUN, GFOD1, CBR3, CIB1, DNAJB2, IL11, NFE2L1, DAZAP2, PLS3, CDK1, JPT1, CDK4, ALG1, UBD, ALDH18A1, MRPS24, C19orf25, CTNNA1, PCNA, SLC7A6, BCL2L2, RNF208, SLC5A6, TNFRSF14, WIZ, SLC29A4, RPN2, DOCK6, ZSWIM6, AXL, RPLP1, SHMT2, GRINA, ZNF200, TBC1D14, SLK, DDHD2, AK4, BCL2L12, TTC3, SCML2, POU2F1, DUSP5, SERINC1, TBC1D9, PPARD, CHURC1-FNTB, SLC35B2, CHST1, RPS16, BTF3L4, MCUR1, BAZ2A, CNNM4, SUN2, KIF1C, PTHLH, SEC11A, SEC61A1, MICB, COPG1, CISD2, GALNT2, H3C10, CTNNB1, DCAF4, APH1A, KLC2, EEF1D, ACSF2, SMIM7, NET1, ZBED1, TNFAIP3, HCFC1, SNRPD3, NREP, STK40, PALM3, MFSD6, TEAD2, STC2, AP1B1, IMPDH1, CNKSR3, RNF40, CERS2, BLTP2, AP3S2, SNX25, FOXP2, NBR1, SLC11A2, TUBB, LMTK2, ALG10B, TGFB1, METTL9, NUCKS1, KATNB1, ZDHHC3, FBXO34, TNPO3, AVL9, EP400, ZNF507, SENP3, SLC3A2, SCRN1, ATG5, FLRT2, RNF114, AP1M2, SPSB1, SIRPA, EXOC7, PPM1F, CHD2, RANBP1, ZFYVE19, FLNB, DDX3X, SREBF2, ARL1, PRRC2A, PLXNA1, HS6ST3, GYG2, CBFB, FLT1, FAT3, TMEM109, EXTL3, DNAJC5, PCNX2, HIVEP1, GLE1, GFER, ZNF704, TPM4, MAPK7, ESRP2, MAVS, TSC22D3, PHF2, GRIK3, DMPK, C6orf62, GPATCH2L, DZIP1, LENG8, PDP2, PAPLN, BTRC, SEC16A, ABCE1, ZNF317, ARLN, GPR3, CHAMP1, NOVA2, AMMECR1, TRIM71, LRRC59, MICAL2, MAL2, PSME3IP1, GTF3C2, KIAA2013, RRM2, GCLM, CENPB, NCSTN, CCDC59, QTRT1, RNF138, ZNF324, DAP, IRF2BPL, GOPC, KDM5A, TMTC4, TSPAN3, HEATR5B, MPDU1, DDAH1, LMBR1L, MCMBP, HGSNAT, MARK2, MMRN2, LARP1, SEC24C, JARID2, MAF1, RPRD2, NCOA6, CAP1, AAK1, PANX2, TOP1, DARS2, TOMM34, TFAP2C, USP32, DNMT3A, PMEPA1, VPS45, SASH1, CALM1, BLVRB, S100P, IRS4, ZNFX1, TMEM181, ZSCAN22, EPHB4, KIF23, KLHL11, SMO, CDC25A, SERTAD3, HSPA8, CDV3, UCK2, KTI12, ZNF398, EHD2, CAND1, PTPRF, RELA, SEMA6B, H3C14, NOL9, ACACA, FAM78A, LYRM2, CDK17, ILF3, TRPS1, RIF1, ARHGDIA, FGFR3, MBD6, B4GALT2, RREB1, SLC20A1, CMTM3, IRF5, RAD54L2, CMTM4, CCL2, SLC25A15, ZCCHC14, KRIT1, SCAF4, CEMIP, AKNA, MED9, IFNG, TPRG1, TSPYL1, UBE2C, TBC1D16, MPPE1, TRPC4AP, DERL1, ATMIN, AHNAK, COL18A1, FBXL19, MED29, ZFP36L2, FKBP9, MTDH, SF1, LOXL2, EIF4G3, TACC3, UBC, PDCD1LG2, SESN1, CLEC16A, GBA2, TCERG1, RHOT2, MAP3K3, SNX12, EIF4EBP2, HIVEP2, ARHGAP1, FIZ1, UGDH, SLIT2, ZBTB3, LECT2, ASPH, PTPN3, CHD3, URGCP, CHMP7, ZNF362, BSG, TMEM129, USP34, PXN, RAF1, NLK, RGL2, SH2B3, ITPK1, SERGEF, ALG5, CIZ1, TCEA3, LPAR6, SPTAN1, CDC25B, GDI1, YLPM1, C6orf47, EIF4G1, LZTFL1, TLE3, POLA1, BRSK2, MRPL4, RPL41, RAB34, AACS, MSH2, CXCL5, ANKRD40, CXXC1, AREL1, CCAR1, ANKRD27, STRADB, NPTX1, VEGFA, MAGI1, NR0B2, CEP72, LMX1B, HNF1B, RPL36, ATP1A1, SNN, MXI1, MALSU1, DCP1A, CMTM6, PEA15, SMOC1, ZCCHC2, RTN4, URM1, ZFYVE21, HNRNPH2, BRD8, RAPGEF2, CIT, IFT43, PKN3, CXCL12, INPP4B, MRPS2, ITPKB, SULT2A1, RPS6KB1, DYNC2H1, SCARB1, STAT6, IP6K1, TMED8, HYOU1, PIK3R3, SON, SMARCC1, DRG2, H2AC17, FEN1, PIK3CB, EMD, TMEM51, MLLT6, ARHGEF40, IDI1, FBLN1, SMAD3, AK3, MTHFR, CRMP1, LRFN5, MYO18A, ZBTB18, AP2S1, CKAP4, NAV1, SUB1, CYB561, SRRD, HDAC1, SNIP1, ARHGAP31, G3BP1, MYL6, GSN, DDX5, TMEM63A, FAM120C, NECTIN2, INO80, TNC, RNASEH1, PPP1R3D, USP3, TTC39B, SNTB1, ANP32A, CTSB, EHF, CREBBP, SENP6, HLA-E, TMED7, GINS1, VPS26C, NES, ADPRS, RHOC, KLHL15, MOB3A, ARHGEF7, LTBP2, SSR1, PHACTR2, SPRY1, CD34, MMS19, FITM2, MASP1, PDXK, RAD9A, ENTPD4, ATXN1L, SCAMP4, RBM23, FBXW11, SLC2A3, SCYL1, GLS, NUP160, ZDHHC14, IL1R1, KLF6, SIN3A, NOP10, USP2, CD2AP, CDKN2AIP, DLGAP5, FAM120A, PRAG1, SF3B3, HSPD1, ABHD14A-ACY1, NHSL3, VPS35, NAP1L1, CCDC186, PROB1, PHF10, HNRNPA1, PDSS2, ASPM, NDUFA2, MYC, ATP5F1B, SMAD2, SGCB, EXOSC6, KNDC1, TRIM11, TEX261, PTPN9, UBQLN1, NUP210, LARS2, ESYT1, ARHGEF18, SACK1B, PTPRA, HDDC2, FZD1, BRPF3, FAM234A, HPRT1, RAN, CBX2, LAMA5, HECTD1, UGCG, ATN1, OGDH, DEDD, DIAPH1, CCDC117, FBXL18, MYLK2, ZNF264, SEMA4A, AGPAT1, SLC35B4, HIF1AN, ZNF217, MTMR4, NUBPL, RAVER1, IRF2BP2, TNFRSF10B, KLF3, ITGA11, H6PD, SZRD1, SH3PXD2B, KPNA6, RPS7, EIF2AK4, ZMYND19, SPECC1L, CAV2, BIRC6, RNF149, MCM10, JPH1, ATXN7, SLC35D2, DYRK1B, SPATA13, RALA, MRPL27, VTI1A, EEF1A1, NECTIN1, ESPL1, SMARCD3, LONP1, CBX6, RAP2C, PMM2, WASF2, RCN3, MIDN, CRY2, LATS2, MGAT4A, MKI67, SECISBP2, PTGFR, GK5, CTDNEP1, LAPTM4B, ZNF514, GGA2, RIT1, ITGB8, ADD3, ZNF77, ACER3, PACSIN3, TNKS2, LOX, SYMPK, TGFBR2, PPP2R2A, CSTF3, PANK3, CLCN3, MAP3K14, MAP3K6, SLC38A1, ZNF615, DTX3, DNAL4, GGPS1, TUBGCP2, CAVIN1, RRP7A, CD164, BRCA1, NOP14, SNRPB2, KLHL23, L2HGDH, TAPBP, PPP1R10, RHOBTB3, SH3BP5, EIF4G2, ADAR, SERTAD4, ARIH2, KIF1B, HUWE1, SRPRA, DAGLA, TBC1D13, ADAM9, TXNRD1, TRAK1, NENF, PDHA1, OXR1, UQCC1, WWTR1, DCP2, CEP89, TOR2A, GPATCH8, CEBPZOS, CEP76, WDR3, MAEA, FBL, CBX5, PALS1, RALBP1, TENT4A, NSD2, STX16, P2RY11, PRKAR1B, FOXK1, ACLY, ZBTB33, NASP, TET3

Column: EC-18-0329-s002.xlsx-OB_miRNA_targets-Unnamed_33
Caption: Supporting Data 1
Genes (1775): POU2F1, TMEM94, NUP93, LNPK, MAP1A, NF2, CNOT9, HEATR5B, QKI, ABHD14A-ACY1, TPRG1, RALA, EPOR, SH3PXD2A, KIAA1549, ZNF710, CCNA2, RNF215, FLNB, STAT2, CBR3, RAF1, GFRA1, TBC1D13, CUTA, SIN3A, SRGAP1, NUCKS1, LPAR6, ATXN7L3B, CLEC16A, DCTD, KLHL11, STRADB, PROB1, SLC29A2, ARHGDIA, SPRY1, PRCC, UGT2B11, SOWAHC, CHST1, KMT2B, EPN1, CD74, HCFC1R1, URGCP, HSP90AA1, TAGLN, RETREG2, GSR, RAB11FIP5, GPD2, APBB2, MMRN2, SLC12A8, ZSWIM6, CXXC1, LMX1B, RPRD2, NFKBIZ, MASP1, FITM2, POLR3D, NECTIN2, SPHK2, CTTN, SIPA1L3, SNRPB2, H2BC5, SACK1B, INSIG1, USP3, MARCHF3, CCAR1, TOB2, MED16, CSTF3, OGFR, MMP2, TBC1D22B, ABCC3, ZNF611, DUSP8, H2BC8, DPF2, MTFR1L, CRMP1, SMAD3, TFEB, ASB1, KTI12, DOCK9, FZD1, PEAR1, IRF1, KDM5A, RREB1, ARHGAP1, TBPL1, PTX4, HSPA8, IL1R1, SAP130, PTPRF, PDPK1, CSNK1D, ATXN7L3, ZFAND5, AHNAK, RHOC, TGIF2, PHOSPHO2, USP2, ATXN2L, S100A6, NEK9, HGSNAT, AP1G1, ZNF395, PDE3A, PRDX6, TMED7, CREBBP, RASA1, ACSS1, ATG5, DBNL, SPECC1L, EFHD1, TIE1, DCAF13, FNTB, PPP1R15A, EGR1, TSC2, CLCN3, OLR1, TICRR, ZDHHC14, MAP7, PLEKHO2, CMTM6, MYC, CAPN1, SPEN, KDM3B, ZFYVE19, MEN1, ABCB9, YRDC, BLOC1S6, UCK2, TNFAIP3, ZBTB3, CDV3, BCL2L2, SRSF10, U2SURP, RCE1, KLHDC3, SMOC1, ZNF142, H3C14, NAV1, SGCB, BZW1, TAPBP, LIMD2, GPRIN1, CAP1, RPP40, KIF3B, GOSR2, G6PD, ALG5, CDK4, BTG2, PSME3, TRAK1, TET3, PCNX3, TYW3, TRIB3, FBXO9, SOX7, GRINA, PSAP, SMAD2, PEA15, KLF12, UNC5B, CRY2, ARHGAP35, ATP5F1A, GPR3, FAM204A, ZNF320, AGO1, HIC2, MAF1, HACD3, NXF1, ESR1, UGDH, OGDH, CEP68, RAP2C, RPL3, SLF2, KIF1B, PCK2, COIL, HYOU1, ACAA2, ERICH1, KDR, BIRC3, SLC25A36, EXOSC1, UPF1, VPS25, SENP3, MCUR1, SSU72, AP1B1, BBS2, CIB1, KRIT1, CDC42BPA, MAP1B, ATRX, ZNF264, PI4KA, DUSP5, FZD4, HEG1, HDGFL2, B3GNT5, NDST1, SKI, KCNJ14, USP32, L2HGDH, LBR, SPDEF, RIOK2, ITGA11, MTURN, TMEM237, CORO1C, GARS1, DEPDC1, SULT2A1, NCSTN, ARHGEF40, AAK1, ETF1, ADAR, CCDC117, GGPS1, JAK1, SERINC1, REXO4, LRRC42, CHEK1, NSA2, IRF5, AACS, SLC6A6, MBOAT7, CHD1, BHLHE22, ATMIN, TIMM10B, CDKN2AIP, RPS7, PHF20, LRFN5, NIPSNAP1, CALM1, ALDH5A1, TSC1, MARK2, PRRC2A, BRSK2, RAB11FIP1, FKBP9, SESN1, FGFR1OP2, TTYH3, SMARCD3, MAST2, ZMYND19, ITGB8, MAP3K6, CLPX, JADE2, SMG1, SCAF4, SLC7A2, MKI67, SMC5, EIF4G2, ETS1, PEX14, SPIRE1, TBC1D22A, MEF2D, GRAMD1A, LIMK1, NEDD4L, ELF3, RNF208, OTUD5, LARP1, NAT10, APH1A, LCP1, PRMT2IP, FLNC, SV2A, CREBL2, SLC38A10, HYAL2, MYO1E, ANKRD40, MKNK2, ARID1B, ELP1, NSD2, SEC61A1, HDAC1, VGLL3, UBC, SCYL1, LOX, TBC1D9, PTK2, ST7L, ZFHX3, GLE1, STX3, CAV1, AGAP3, CBX6, PEX11B, SBNO2, MAK16, GK5, CBX5, TBC1D16, SPAG9, TTC3, BLVRB, ZNF615, NIPSNAP2, ENTPD6, AMPD2, SEC24C, ADCY3, GAN, RRP12, NEMP1, NDUFA2, CHD8, KHNYN, JPT1, ZCCHC2, HNRNPA2B1, RNF41, RAB4B, DSP, NPC2, NOP14, DNAJB2, ZFYVE21, EMP2, WDR3, AMOTL2, EARS2, CTNNB1, OTUD4, CTNS, CMTM4, CD2AP, CMTM3, PSTPIP2, CKAP4, ATP6V1C1, TMTC4, HMOX1, PNPO, SH3BP5, TLN1, TAGLN2, SERF2, TRAF4, RPN2, UBE2K, NRIP1, CTSB, HSP90B1, DUSP1, TSC22D3, NREP, TCEA3, ATM, DDX3X, WDFY1, TNPO2, SLC29A4, GMPPB, CENPB, COL18A1, H1-6, ARID1A, AK4, TST, RABGGTB, MICAL2, CSDE1, MPDU1, MTDH, TMEM109, SEC16A, CTDSP1, KPNA4, CDK2AP2, PTBP3, EXTL3, TRAF7, MAPKAPK2, H2BC6, BNIP3L, SEMA3F, DNM2, NCOA6, PERP, USP22, JPH1, SCAMP2, MINK1, CDCA7, LMTK2, ABHD2, NHERF1, RGMB, GMFB, NES, TUBB, PACS2, BSG, CTNNA1, TRIM11, ESYT1, C6orf62, RNASEH1, IRGQ, MRTFA, SRRM2, MIS18A, PTCD3, PDSS2, GSK3B, SYMPK, SUN2, CYTH3, PIK3CB, CPT2, AGPAT3, WDR26, HIPK1, PLOD2, SMARCAL1, SERPINH1, MIB1, NOVA2, NUFIP2, MYH9, DRG2, GBA2, TSKU, LYRM1, CISH, GLIS2, CYB561, CRAMP1, DERL1, USP21, ADPGK, ASPM, TRIO, AP2B1, CORO1A, CHFR, ZDHHC18, TNK2, BCL2L11, PROSER1, GCLC, GINS1, FMNL3, GLS, SOX18, RSBN1L, ZNF813, LARGE1, HNF1B, PALS1, PHF10, SCAMP4, FBXL4, PCNA, ZBTB21, JPT2, TUBA1B, MOB2, FOXM1, SLC4A1, WRAP73, NOTUM, KAT6A, PRUNE1, NRM, SGPL1, RRP7A, NUDCD1, AK3, CEP72, NOP10, NEO1, PAK4, CBX3, DHCR24, RPL36, INPP4B, SLC35A4, POMT2, RPL7L1, LAPTM4B, RPS6KB1, CDK16, ATP1A1, IQCB1, DHX30, NPTX1, PINK1, ZNF362, MDC1, EEF1D, CYB5B, CDK13, PDP2, CCT3, IRS4, SUPT16H, ISL2, BABAM1, TRAPPC5, FLT1, AP2M1, PPRC1, SCAMP5, NEK4, WAPL, FADS3, DZIP1, PDHA1, MICB, HMGB2, MEX3D, PSD4, CNKSR3, KLF10, LAMA5, CHD3, IFNAR1, HS2ST1, PHLPP2, TBL1XR1, PPM1F, RTN4, ORAI2, DDHD1, STAT6, ATP13A1, TRIM25, CTSS, KLF6, LRRC59, ATF7IP, GSDMD, FGF11, CCNB1, DIRAS1, SFXN2, KIAA0040, EIF4G1, NARF, ZBTB34, DCP1A, ZNF703, NUAK2, PTPRK, ESPL1, WASF2, RNF144A, TNKS2, TRIOBP, CTCF, S100P, KMT2D, CEP250, CEMIP, H3C10, DOCK8, TRIM62, PDXK, NUP58, GFOD1, PLAGL2, PPM1G, CTSD, NFKBIA, H2BC15, CALU, HIP1R, TTLL11, KIF1C, LMF2, MLEC, PLCG1, SF3B3, AREL1, BRCA1, PRKDC, ZNF317, FCGRT, MFSD6, ZNF337, PPP5C, TEX261, ITPKB, SHE, MPZL1, BCL2L12, SLC25A22, NECTIN1, ADAM19, SPATA13, RAB34, TINAGL1, POLR2D, TANC2, UBD, CDC27, SOX4, JRK, FBXW11, DNASE2, TNIP2, MRPL16, CDK5RAP2, TSC22D2, LATS2, DCTN5, TENT4A, ICA1L, MRPS5, SIGIRR, YLPM1, ANKRD27, SEMA6B, DTL, TENT5C, FKBP1B, INAVA, H2AC25, TGOLN2, MYL6, POM121, NFAT5, YTHDF1, WIZ, NAE1, DCAF7, FNDC1, JARID2, HMGCS1, MXI1, PRIM1, ZNF514, PLAAT3, CEP170B, SUB1, MAP3K9, RPL28, WARS1, AP1M2, SASH1, IGHMBP2, PKN3, MBNL1, TMEM209, SZRD1, CCDC59, TM2D2, ERCC1, FOXK1, CZIB, IFNG, KNDC1, NIN, KDM5C, NR0B2, EMC1, HNRNPH2, COLGALT1, NOP56, PPP1R11, ARHGAP29, STK35, USP10, RXRA, CAPN15, ABL2, PDLIM5, R3HDM4, FASN, TTLL5, NAP1L1, ARIH2, CCDC88C, GAPVD1, FBXL19, SF3A1, DEDD, SMO, THOP1, LSM12, PDLIM7, METAP2, TEX2, CHD1L, VASP, ATP2A2, KDM2A, DCP2, FDXR, HS6ST1, CUX1, RHOBTB3, ATP5MJ, TMEM181, GAS2L1, CBX2, ZNF609, PAPPA, ASAP2, HERPUD2, HDDC3, COA3, CHCHD5, FOXP2, LYL1, RNF114, GCC2, AP3M1, MTA2, ITGB1, SLC7A1, TEX30, PRRC2C, LONRF1, FOXC1, ARFGEF2, CHMP7, STK40, AGFG1, DHTKD1, INTS9, RPS16, AARS1, FAF1, GFER, MED9, SH3GL1, NKD1, DLC1, TRPC4AP, PPIL6, IP6K1, NLK, NFE2L1, PARP9, IL1A, AZIN1, XRN2, UBR5, RANBP10, SLC3A2, CHIC1, TNC, VPS45, SMARCD1, UBE2J1, DNAJB12, LZTFL1, CAMTA2, ELK4, KDM4A, C8orf33, TMEM177, GSN, P2RY11, ZNF77, CPA4, SGMS2, BAZ2A, HTT, ISOC2, SRPRA, UGCG, MGAT4A, E2F3, YOD1, CHDH, BCL9, CDK17, ANPEP, CIRBP, RUSC1, ZNF704, CTXN1, CDKN2A, PLS3, GRSF1, DDX49, CAVIN1, FBLN1, MYCBP, MAP3K11, PSMD11, NCOR1, XPO4, YWHAH, NHSL3, FLNA, LRRC32, EML4, BCAR1, GET1, SPTLC2, LIMD1, FOXQ1, GNPAT, ZBTB33, PTDSS1, DNAJC5, ANKS6, ZSWIM1, RC3H1, NUP54, LAMA4, TP53INP1, CBS, GOPC, RNF169, GIMAP6, ACTB, DYRK2, PMM2, MED8, RANBP1, LYRM2, MVB12B, HSPD1, UBQLN1, IBA57, H2BC21, EXOC7, GSS, TSPAN14, CC2D1B, TACC3, EIF4G3, ZNF200, AXL, HIVEP1, PRDM1, TIMP2, COX15, RMND5B, MCM5, PTPN9, MMP14, PTPN3, MMS19, VTI1A, PREPL, AFAP1, FBXL18, IER5, TMEM178B, TUBA1C, TBCD, CCPG1, PHLDB2, SENP6, RRM2, MT1E, ZNF324, FBXL8, MTRFR, MT1M, MAGED1, TYK2, GRIK3, SYNE2, MAPK6, SSH2, NENF, VAPB, KIF23, CORO2B, FLRT2, PROSER3, SLC2A3, THAP12, RAC1, ABCB10, EMD, ILF3, RAPGEF2, JAK2, LMBR1L, RNPEP, MAEA, CD63, LAMTOR3, SF1, CEP76, CHORDC1, DDA1, MIDN, DAGLA, RRP1B, BIRC6, PRSS8, RCC2, FBXO34, ATP13A2, SSR1, PMEPA1, HUWE1, MYLK2, SDCBP, DNAJC16, DDX5, DMPK, TGFBR2, SH3TC2, SRRD, SECISBP2L, NCKAP1, CITED4, PLIN3, DBI, KIF1A, PDLIM1, ASNS, FAM120AOS, SH2B1, PLBD2, DPYSL5, FGF2, AFF4, CBFB, PRSS23, BCL7A, DYNC2H1, ZBTB18, RAB5B, ACP3, ZFP91, ADPRS, HNRNPM, ANP32A, NUBPL, SEC61G, GIT1, SCD, FKBP15, LAMC1, CCDC180, ZNF592, PRKAR1B, PHC3, HPCAL1, NUP160, IRS1, TBKBP1, SIRPA, PPP2R3A, KDM6A, NCBP2, FURIN, NOTCH3, GLYR1, ICE1, CNNM4, RIF1, CSK, CASP2, ACVR1B, ZBTB7A, TSPO, CHD2, CTDSP2, BLTP1, ARHGEF7, NET1, ZFR, POGZ, RBMS2, GPATCH2L, PACSIN3, CAND1, S1PR1, CXCL5, PAICS, EPHB4, HS6ST2, AP2S1, PI4K2A, AMMECR1, ZC3H18, DNAL4, ACLY, VHL, WDTC1, TCERG1, PANK3, HYAL1, CCDC186, BTBD3, ADD3, MIX23, GORASP2, MAPK4, CANT1, YES1, DIAPH1, ZNF662, NUDT3, DARS2, PPP4R2, PTGFR, GCLM, LOXL2, MAP3K14, CNOT2, CHURC1-FNTB, VPS26C, RANBP3, NR2F2, UBQLN2, ATF7, TSPAN3, CDK1, DAP, HNRNPA1, USP34, VRK1, KDM5B, PAF1, UTRN, AAMP, TAOK1, EVC, HS6ST3, CDKN1B, HDDC2, DDAH1, ZNF346, PCDH10, MOB3A, SUMO3, GJD2, PURB, TEAD2, RALBP1, ADIPOR2, FTL, SRSF9, MAGI1, STRN3, CWC27, CAV2, UBA52, TGFBI, KPNA6, ARHGEF18, HAPSTR1, GALNT4, RSRP1, RBBP7, NFATC2, BRD8, CCNG1, ANKRD52, MRPS2, PARD6B, MCM10, ALDH18A1, PRR13, BRPF3, URM1, MDM4, FAM168B, PPP6R1, EIF4EBP2, TBC1D14, NASP, NFATC3, VAT1, ALG1, BTRC, GNG12, PSME3IP1, SLIT2, B4GAT1, PML, RUFY2, SPRED1, METTL9, SELENON, NUP62, NFATC2IP, ZDHHC3, CRYBG3, HLA-E, KAT7, TMEM51, ZNF652, CNOT1, TXNRD1, MARCKSL1, ZCCHC14, PDE10A, RFX7, HECTD3, SLC35B2, ATAD3A, PRAG1, DOCK6, CRTC2, RIMOC1, FAM120C, SCARB1, EXOSC8, ACER3, HIVEP2, CDC42EP2, NME4, TNPO3, PDCD1LG2, PXDN, STX16, SEMA4A, LTBP2, E2F4, FGFR3, TM9SF3, HECTD1, DMAC2L, HSF2, FICD, MID1, ARHGAP31, TMEM129, ZIC2, LENG8, SLC38A7, FAH, PCGF6, EXOSC6, SBF1, PHF12, VTA1, EEF1A2, RNF2, METTL22, DTX3, PSMD1, TGM2, MARVELD3, TSPYL1, AURKB, NPDC1, MATR3, ODC1, AVL9, CTDSPL, RNF149, KLC2, MALSU1, DDHD2, NRP1, SETX, MPI, SHMT2, IMPDH1, NUP43, INPPL1, E2F1, PRR14L, CEP43, CTSH, SYAP1, USP40, EIF2AK4, EP300, ZNF507, PEDS1, OXLD1, NSD1, BNIP1, EGFR, CHAMP1, TRPS1, PGK1, HNF4A, UBR1, PRMT6, TPM4, SLC7A6, HDAC7, MTAP, MAP3K3, EXOSC3, FLOT1, GOLGB1, MED24, MPPE1, MARK4, NDUFV2, MTMR4, APC, TMEM196, E2F2, GLUL, SNRPN, G3BP1, ZNF398, PTHLH, SSRP1, DSG2, PYGB, CCDC32, TRIM65, C14orf119, CTDNEP1, ATXN1L, TLNRD1, SPTAN1, ELF4, SLC35F6, PUM3, LRRC8C, PPP1R3D, ILF2, ADAMTS6, PCYT1A, RNF11, MEPCE, CSRNP1, OXSR1, GDI1, RHBDD3, NDUFAF4, RPL22, SNX25, NKRF, SPATA2, POLR3A, USP36, SAMD4B, MBD6, VAMP2, PLEKHM1, SCML2, MCAT, AEN, CPT1A, SNTB1, SECISBP2, MCMBP, SYTL2, SRSF6, MED22, ZBTB44, SLC6A8, PPP1R16A, GYG2, METRNL, ZMYND8, PCNX2, CARD10, GTF2E1, FAM234A, CYP20A1, IRF2BP2, MLLT6, AGO3, ZSCAN2, LRRK1, RNF40, MSH2, NOTCH1, PHLDB1, SNAPC3, EP400, MYO18A, IFT43, VPS35, INO80, ALG10B, GUCD1, PLAG1, PSMA7, CAPRIN1, CEBPZOS, NOTCH2, H3C15, ESRP2, AGRN, MAFG, UBE3A, GALNT2, IL11, DYRK1B, TCF20, SNN, PRKAB2, KCTD15, IGFBP5, MCM4, ATP1B1, HBQ1, PTGFRN, PIK3R3, SON, SLC25A10, GID4, MARCHF8, FAT3, MTF1, ACTL6A, DNAJA3, RAD54L2, CERS2, TOR1AIP2, ESRRA, SERINC2, MAPK14, BSDC1, TFAP2C, AGPAT1, ARHGAP32, DDX51, PTPRA, AMFR, ZNF217, FBLIM1, IGF2, SRRT, ZSCAN22, RAVER1, LONP1, ZNF428, KDM6B, COPS7A, DAZAP2, ADAM9, EHF, PIGN, CNOT4, FKBP8, KCTD2, ZNF84, RPAP1, TIGAR, LASP1, UBE2D3, GIGYF1, KATNB1, RAB5C, CXCL12, PER2, PKN1, AFF1, SMARCC1, ADD1, MAZ, SLC35D2, TMEM25, UBE2C, C11orf24, JADE3, ARLN, ATXN7, MAVS, LECT2, GTF3C2, IGF2BP1, GTF2B, MAPK7, TOMM22, EDC3, STC2, NYNRIN, ENTPD4, PA2G4, MAL2, PAPLN, YEATS2, HDGF, RELA, DUSP16, RIN2, SPRTN, SCML1, RHOT2, BDKRB2, ARF6, RC3H2, CSNK1G1, NUP210, FAM120A, CD34, KIF5B, LRP10, VPS26B, ABCE1, HELZ, FEN1, GPBP1L1, HPRT1, ZMYM3, SUMO2, EEF1A1, MRPL27, MRPS22, AEBP2, GSE1, BUB1, PKD2, SH3PXD2B, FEZ1, HNRNPUL1, DUSP18, HIF1AN, TUBGCP2, ERBB3, SH2B3, TOMM34, ALG2, IGFBP4, CERK, ARHGEF12, TRAM1, DCAF10, TLE3, KMT2E, MRPS24, PRPF8, UQCC1, LLGL1, ADRM1, ZBTB4, DNAAF5, EIF2S3, RAD9A, TMED8, B4GALT2, SLC6A20, DLGAP5, GGA2, CDR2L, UNG, DDX6, ZNF281, MSL3, PPP2R2A, ZNFX1, RASIP1, XPO6, ASCC3, PHACTR2, STK10, STK4, TNFRSF10B, CRTC3, AKAP7, POU4F1, LITAF, NBR1, LEPR, NUDCD3, DENND4B, LSM14A, FBL, SLC20A1, PDZD11, BOK, PPP1R10, EIF4A1, STX6, OAF, AUNIP, RPS19, STK24, SLC4A8, CDC25A, CIT, RCN3, PPARD, PLXNA1, SLC11A2, MAML1, C6orf120, SRCAP, RNF213, STAT4, ZNF711, EHD2, TRAPPC4, TMBIM6, BEX1, KLF3, SLC39A3, GOLGA7, CLTC, WBP2, CHST12, ACSF2, SNRPD3, CDC42EP1, NFIB, BMP4, TAF10, SLAMF7, ARHGAP23, COMMD9, APPBP2, SNX12, ARL1, ASH1L, SLC35B4, SCRN1, GMPS, CIZ1, B4GALT1, STXBP1, MYADM, APBA1, ACVRL1, RBM27, UBXN2B, RBM12, SOCS7, ITPRID2, KMT2C, TRIM71, DLGAP4, PLEKHH3, UBAP2, KLHL15, CFAP97, KLF11, SHROOM2, SNIP1, FN1, AKAP13, H2AX, CLUH, PXN, PPIG, ATP13A3, RNF138, NEK6, SLC38A1, ZBED1, JUN, ZNF292, AKAP9, IPO9, LTBP4, SLC25A15, MLXIP, LUZP1, ELAVL1, DNMT3A, MRPL4, WDFY3, AP3S2, RBM18, TP53, VKORC1, CNOT6, LY6K, CDCP1, FAU, CCAR2, MYO9A, CDC25B, HRH2, ACAA1, SERTAD4, TTF1, SPSB1, POLA1, TMEM63A, PALM3, SKP1, RAN, MCM7, UHMK1, CREB3L2, SREBF2, ATP5F1B, TGFB1, C19orf25, CDC25C, TFPI, MSN, MED29, PANX2, RBM23, ACD, ARHGAP21, TTC39B, H2AC17, TXLNA, OXR1, TMEM59, HEXIM1, LRRC40, GNL3L, NQO1, RGL2, ITGB5, CRYBG1, ZP3, MTHFR, EPHA4, FADD, HCFC1, EXOC6, LRRC58, IDI1, WWTR1, NOL9, MECOM, FAM120B, ARHGAP19, CHTF18, CFL1, SH3BP2, MBOAT1, NOS3, NID1, SLC41A1, TACC1, SLC25A23, SSH1, CBL, NDUFA7, H2AC13, GPATCH8, PRRG1, ASPH, ZFP36L2, TMEM11, DCLRE1B, GFPT1, FIZ1, MAPKBP1, SLK, SERTAD3, COG8, TIMM21, C6orf47, KIAA2013, CCL2, ITPK1, TDRP, BTF3L4, SPRYD3, SERGEF, NIPA2, NCKAP5L, ARHGEF15, CNDP2, KHSRP, TNFRSF14, CISD2, RPL41, DSC2, OARD1, BACC1, TOP1, RIT1, BLTP2, IRF2BPL, ATN1, BCL11A, PIM2, SNTB2, YWHAG, EIF4H, SEC11A, GPRC5A, FZD5, EIF4E2, H2BC4, SLC5A6, LMNB2, COP1, RAB11FIP3, DOT1L, CSNK2A2, DDOST, PIGG, NCOA2, H6PD, MRPL40, CRTAP, LARS2, QTRT1, KMT2A, CITED2, RPLP1, ZNF621, VEGFA, AP5M1, ATP5F1D, DCAF4, FANCD2, SMIM7, XPO5, DUS1L, ATP9A, COPG1, FAM78A, UBE2R2, LRFN1, MTCL2, NETO2, RAB8B, ACACA, ABCA3, TOR2A, CEP89, HCLS1, MTF2, SPIN4, PHF2, CD164, DEUP1, HAX1, AKNA, SLC52A2

Column: EC-18-0329-s002.xlsx-OB_miRNA_targets-Unnamed_36
Caption: Supporting Data 1
Genes (294): MSI2, MARCKS, RAB14, PELI2, RBM4, LONRF2, GDI1, SLC38A2, DUSP4, POMK, KDELR1, ZBTB42, PPIL1, EIF4G1, LAPTM5, HIVEP2, AMOTL2, USP10, OS9, TAX1BP1, SNRNP200, PRLR, TSR1, GPS1, IRS2, CSDE1, PRKACA, ACTB, SNX2, PDZD8, NOP10, GPR137, ADIPOR1, CDK6, BRD2, PIAS4, PLEC, LARP1, HDHD2, WDR41, CCT5, FBXW2, OTUB1, SLC39A9, PPP1R15B, PAPSS2, BTG1, SOX4, SREBF2, TEX261, RAB40C, EPC1, DSP, N4BP1, COL5A1, IQGAP1, RHOB, TXNL1, ZFAND3, ARHGDIA, SPRED2, SMC1A, SERTAD2, MAP4, USP7, ARL6IP6, PTEN, APH1A, EFNB2, UBE2M, AAK1, HSPA8, SACK1D, WDFY3, ADGRL2, TXNDC12, RNF40, FOXP2, SNX11, RIC8A, PHB2, ACKR3, SLC15A4, LBH, MIER2, NOL6, RPL27A, ZFP91, NFAT5, IFITM3, ATP5F1B, ARL6IP4, CANX, IPO4, SGK1, EPDR1, COPZ1, MPL, EEF2, TAPBP, BICD2, ELOA, TXNIP, SLAIN2, COLEC12, GRB2, NCKIPSD, MAPK1, XPO7, DUSP1, CCT6B, GNG5, RNF44, SKP1, TEAD1, BRD3, MDGA1, PLP2, SPIRE1, RAB11A, DDB1, RTN3, RNASEK, SERBP1, EIF4G2, RRM1, MED1, OLFM1, NFKBIZ, ETFDH, CAPN15, E2F6, MICAL3, AGPAT3, CCT3, BMI1, SRM, RALGPS2, CDC5L, MAD2L1BP, ZNF207, RPS29, PITX1, XRCC5, ZNF561, POT1, CDH11, NR4A1, HOXA3, ZNF532, KDM4B, FEM1C, PTGER2, ZNF74, DUT, MIA3, ZNF592, SPOPL, CEP85, ERGIC1, BNIP1, XPR1, SELENOS, KLHL21, EEIG1, PRR14L, G3BP1, RAB7A, BZW2, TM9SF1, PRPF19, SETD1B, ARID1A, CTNNB1, CEP72, PPP1R3B, IFITM2, DIMT1, INSR, DHX15, BABAM1, ZNF620, TNRC6B, FAM199X, ZC3H3, TBC1D10B, CDC6, MGAT4B, SLC7A2, NAT1, GTF3C4, HSP90AB1, H2AX, RAPGEF1, CDK10, ATP6V1C1, VAC14, TOM1L1, BRD4, MAP3K9, MYC, ATP5F1A, SETD1A, GABARAPL1, PSME3IP1, DPP9, KRT80, MAST4, BAG3, SLC7A1, CXCL2, KDELR2, CAMTA2, DYRK1A, PABPN1, RHEB, FOXA1, SMYD1, PRKD3, PES1, SLCO5A1, ZNF292, BMP2, COPS6, RBM8A, EGR1, DDX20, PKMYT1, NUFIP2, PEG10, KIAA0232, ARFGEF2, C18orf21, GPN1, ZNF721, MIMS1, SPINT2, SLC1A5, STAT1, WWC3, ZC3H11A, ATG13, RNF139, PRRC2C, FHIP2A, CYB5R3, NXF1, MYOF, ANXA1, STARD7, MEPCE, R3HDM4, SLC7A5, ZNF503, ZNF57, ZNF296, RSL1D1, TAB2, FBL, BLMH, NXN, FAT3, MPI, RC3H2, DMPK, STX3, PPIA, RPL26, TRIP12, HSPB1, HUWE1, FN1, HNRNPA2B1, TMPPE, SCAF4, RIPK2, RHOH, AIG1, KCMF1, NONO, SMCHD1, ADIPOR2, ADSS2, SIK1, JUP, DAZAP2, FSTL3, SEC23IP, HNRNPR, CCNT1, OCLN, SPEN, SOCS4, BCOR
